Paper: PMC2194724
Gene lists read by software from the paper's tables and supplementary files (Rummagene). Names were converted to human gene symbols, whatever the organism studied; row order is not kept.

Column: 1471-2164-8-389.nxml--Unnamed_0
Caption: were submitted to the STRING database (Search tool for the retrieval of interacting genes/proteins) [**3**]  Known protein-protein interaction for the prioritized candidate genes obtained using STRINGGene 1TGFB11,2BRCA1CTNNB1MADH22BCL2L1PPARBPCASP31BMI1HMGB1LDB1EGFR1PITX22RXRATP531VEGF
Genes (9): BRCA1 BMI1 RXRA BCL2L1 MED1 LDB1 CTNNB1 VEGFA HMGB1
